Gene lists read by software from the paper's tables and supplementary files (Rummagene). Names were converted to human gene symbols, whatever the organism studied; row order is not kept.

Genes (12): ASIC2, GLRX3, NLRP11, CDCP1, PKHD1, CYSLTR2, MYT1L, PTPN3, SGCZ, HSD17B2, AHCTF1, CNKSR3
Column: v1.xml-Table_2-Unnamed_3

Paper: PMC3616619
